Gene lists read by software from the paper's tables and supplementary files (Rummagene). Names were converted to human gene symbols, whatever the organism studied; row order is not kept.

Genes (18): AZGP1, CALML5, COL4A5, DCD, DLD, DSC1, KLK11, KRT6B, MCCC2, MYO18B, PIP, RB1CC1, SEMG1, SEMG2, SHROOM3, TNS1, TTLL11, TXNDC11
Column: 41419_2024_6982_MOESM2_ESM.pdf-2-DCD

Paper: PMC11322525
